Paper: PMC7564691
Gene lists read by software from the paper's tables and supplementary files (Rummagene). Names were converted to human gene symbols, whatever the organism studied; row order is not kept.

Column: OJVR-87-1837.nxml--Sequence_ID
Caption: sequences were submitted to National Center Biotechnology Information and assigned accession numbers (Appendix 1 **Table 3-A1**)  Summary of samples collected in free-range chickens and the outcome of Eimeria infectionPX1WS1WS2PM2CH1SG1ST3PX2CH2ST4SHPSMP1MP2MVMP
Genes (10): SUCO CRYBG1 PPP1CB MITF PANX1 PANX2 MMP11 PMP2 VCL PAX3
